Paper: PMC7488060
Gene lists read by software from the paper's tables and supplementary files (Rummagene). Names were converted to human gene symbols, whatever the organism studied; row order is not kept.

Column: 12859_2020_Article_3706.nxml--Gene
Caption: Among all 6500 HPs targeted by different VPs in HVPPIN, **3**  Human proteins with the highest DP score. Columns three to six shows the number of distinct virus families, genus, species and proteins which target that human proteins, respectivelyHNRNPA1EEF1A1TUBBHNRNPCNPM1DHX9HNRNPA2B1VIMEFEMP1RPS6DDX5SLC25A5PABPC1RBMXHNRNPK
Genes (15): DDX5, DHX9, EEF1A1, EFEMP1, HNRNPA1, HNRNPA2B1, HNRNPC, HNRNPK, NPM1, PABPC1, RBMX, RPS6, SLC25A5, TUBB, VIM
